Paper: PMC8429659
Source: Rummagene, which extracts columns of genes from supplementary tables. Genes are given as human symbols even where the study used another organism, and not in the table's order.

Column: 41467_2021_25589_MOESM4_ESM.xlsx-Intensity_GST-S1237-1273_vs_GST-Unnamed_5; 41467_2021_25589_MOESM4_ESM.xlsx-Intensity_1255-1273_vs1237-1254-Unnamed_5
Caption: to the tail fusion rather than GST alone were identified by mass spectrometry (Fig. **1**)  Supplementary Data 1
Genes (2244): GSTP1, TRMT61A, RPL7, PDS5B, FARSA, ZNHIT2, TRMT2B, HSPA4, CORO1C, RAI14, BLM, FARS2, PWP1, EIF2B1, MORF4L1, CCDC137, KIFC1, RBBP6, CDC37, PRPF4, MAP9, MAP7D1, CAPZA1, SHMT1, EIF3L, CBR1, STK10, POP7, ELP4, RPL27, LSM8, MAZ, GOLGA3, SMARCD1, METTL26, COLGALT1, EWSR1, GTF2E1, GNA12, TSFM, AP1G1, TUBGCP3, COQ8A, BRD2, RPS20, PELP1, SRSF2, GPD2, KIF5B, MAP3K20, PPP1CC, WDR76, ARHGEF12, RBM8A, MCMBP, RECQL4, DDX41, LRRC40, PARS2, UTP15, U2SURP, CIT, POLE2, NOP56, FTSJ1, RANBP1, KIF18B, TBCB, RPL4, PNN, RAD21, LTV1, USP16, GIGYF2, PACS1, MYH9, LSM14B, KRR1, SUZ12, SNX4, EIF2AK4, TMA16, EMG1, NKRF, TMEM43, PSMB1, EXOSC5, TBC1D4, SEC22B, POLR3H, EXOC4, RRS1, ECD, ALYREF, CKMT1A, RBM22, RPL32, ARHGAP19, EIF2B2, RPAP3, MBD3, PLK1, SIRT6, MRPL3, H1-2, IARS1, BCOR, HBS1L, EEF2, INTS6, CASK, EIF3B, NISCH, NOP2, CLUH, ABCE1, MED1, MYO1D, CALU, MRPS22, NUDT21, CCAR1, MAP7D3, HARS2, MRPL39, RPL31, POLR1A, SLC4A1AP, DLST, GOLGA2, TBC1D10B, CMTR1, TXN, PTCD3, LSM12, LETM1, NUP93, TFCP2, MPDZ, PSMD14, NAP1L4, PRDX3, CLPX, PDIA6, VRK3, NOL12, GLRX3, QRSL1, PPP1CA, MATR3, TECR, GMPPB, SRSF4, TUBA1C, GDI2, PODXL, TCF25, NFS1, CLTA, MRPL40, DIAPH3, YTHDF1, UTP20, CSRP2, MKI67, KIF1C, PUS7, ATP5F1B, DSP, USP22, RPL26, ALKBH5, SRRT, SYMPK, EGLN1, MRPL12, UPF2, SPAG5, KBTBD6, MKRN2, RPS8, DNA2, KIF20B, LMNA, UTRN, SKIC2, MTHFD2, ANP32B, FAM120B, RRP1B, GNAS, RPL17, MRPL1, NOP58, TSLIG3A, CARM1, HAX1, CXorf38, RPL6, KHNYN, RPL14, TCEA1, CKB, CAMSAP3, RPS10, HLTF, BUB3, GADD45GIP1, PSMD4, EEF1B2, SHMT2, EIF2S1, SERPINB1, WASHC4, ASH2L, LUC7L3, CWC22, FNBP4, VARS2, RPL8, DDX23, VPS18, HAUS4, LANCL1, GCDH, CEP192, TRIM28, EIF3D, ALDH1B1, CTBP2, HACD3, DNM2, LAP3, HERC2, DNAJC9, SLC25A13, PRPSAP1, MTRF1, CDK5RAP1, RPS5, CARS1, NOL10, RPL34, TBL3, PLD3, SCFD1, PDK1, RBBP5, PSMC2, DLG1, DDX39B, SSR4, ATP5PB, SMC2, TIMM50, HDHD5, DDX52, DHX35, ADD3, PLOD1, RALY, CPSF3, HNRNPDL, DNAJC8, AIMP2, RPS2, KTN1, POLL, MTPAP, IK, ALKBH2, RPL12, DLG3, HOMER2, LDHB, PFAS, FUBP3, ZBTB21, HDGF, RMP64, SERBP1, ACAD9, NELFA, H3C15, RDH13, PSMG1, EEFSEC, TEFM, RFC5, ARGLU1, DNAJC3, CYFIP2, NHERF2, SETD2, COPG1, MPHOSPH10, RPL19, AP3D1, ZMYM3, WIZ, STRN3, GET3, THOC1, DOCK6, GRSF1, CCT7, ENKD1, RBMX2, TSPYL1, CBX3, HSD17B8, SNRNP40, RBL1, BYSL, PLOD3, MRPS5, CHD1, FBXO3, PPIL2, PRPF6, RPS12, AP2M1, CLTC, SKIC3, S100A8, SUCLA2, ILKAP, FBXL12, ACTN4, MRPS23, SRSF5, NUP214, URB1, SARNP, RPS23, PSMC5, MRPL46, TAF5, NSD1, MARS2, PKN3, PBK, DHX57, LANCL2, EIF2B4, IMMT, RPS15, CNOT2, INPP4A, BRCA1, HDAC1, RBMX, KLHDC4, SPTAN1, LSM4, YARS1, ACOT9, ASPH, SMC4, PPP4C, PFKFB3, RANBP2, POLR1E, MRTO4, AMMECR1L, ZNF787, DDX46, CBR3, HDAC2, GANAB, CIRBP, GTF2I, TNIK, TARBP1, PRRC2A, HNRNPU, PPP6C, MRPS26, CDK11B, CENPV, DDX55, GEMIN4, PURB, MRPS30, POGK, DTNB, TSSC4, IQGAP3, MAD2L1, MOGS, NADK2, LEMD2, TSLIG3C, SKIC8, OTUB1, DENND5A, ZC3H11A, TUT7, NT5DC2, HNRNPL, DROSHA, MTDH, GNA13, IGF2BP3, SNTB2, MIA3, BAP1, LRPPRC, MCM5, SEC61A1, DCLK1, AMPD2, CCT5, THOC3, OSBPL8, PPP1R10, SSR1, AP3M1, UPF1, GATAD2B, PLAT, NCLN, INTS1, BOP1, CNOT9, SRPRB, CWF19L1, PDE12, CNOT1, DYNC1I2, RPS19BP1, CWC27, NEK9, ESF1, TBC1D23, DPF2, OGT, POLDIP2, RPS13, AHNAK, DDX24, CCT3, DCAF1, GLG1, WDR43, EIF6, SARS2, PDCD6IP, CAB39, AP2A1, HNRNPC, GPATCH4, PAK1IP1, MCM7, SMARCA5, UTP6, WDR70, CDX2, HDDC3, SNX1, RPP30, PARP2, FAM76A, STT3B, SCAF1, SBF1, TRA2A, NUP50, ZC3H18, ESYT2, ELP1, COPS5, EIF2B5, ACAA1, NPM3, CELF1, NHP2, NHERF1, PSMD1, PIP5K1A, CAND1, NUP133, CDK12, VPS72, SLC25A4, ZNF414, GOLIM4, CSNK2B, NOL7, RPRD1A, ZFP91, CCNK, WDR37, GTF3C1, XPO5, TAF7, RBM39, TRIM25, EIF4A3, MEMO1, RANGAP1, PPIL4, MED14, LARP4B, KDM1A, XRN2, PSMB5, CHCHD1, PDK3, PARP1, ZC3H8, FANCI, ABT1, PPIE, LSM14A, MSN, MAGI1, EXOSC10, SRP72, SMARCA2, DIDO1, BARD1, TRA2B, NAF1, ARMC6, ZNF346, DDX5, RBBP7, TRMT6, PEPD, PITRM1, TOP2B, ADAR, CSNK1E, NARF, SMARCE1, SNRPA1, RIOK2, DDX6, AMMECR1, SUGT1, DLAT, ETF1, WDR5, GSTM2, PHB2, ING3, MRPS7, TARS2, TPX2, ELP2, RBM14, NAP1L1, SSBP1, RRM1, RTCA, CDK1, SPTLC1, DNAAF10, UBR4, CCT6A, ERI1, SMN1, VPS11, RARS1, PYM1, CPSF4, IDH3B, DCAF13, MRPL11, SDHB, CLIP1, H4C1, ADSS2, GLRX2, GFPT1, ATXN10, NUDT16L1, GLB1, HMG20B, PALS1, CTTN, DDX18, SPTBN1, GUF1, VPS35, SACM1L, PLCG1, DGKE, CAMK2D, ANKRD28, SORT1, AHCYL1, MRNIP, RABGAP1, KIF2C, LMNB1, LARP7, KAT2A, COPE, ZFR, KIF14, NUP205, COG3, AASDHPPT, TRMT2A, GTPBP6, USP39, ZNFX1, HSPBP1, HNRNPA2B1, DUT, HNRNPR, PAXX, EIF3K, SAMHD1, RRP15, BSPRY, ORC5, CTR9, IGF2R, RPA1, PINX1, UPP1, EEF1E1, NAA25, PABPN1, LTA4H, ANKZF1, RPS3, ZMYM4, AMZ2, PRDX6, POLG, HDLBP, MTCL2, GTF2H4, KNOP1, WDR11, EDEM3, RPL18, SLK, DNAJC2, SEC24C, XIAP, NPM1, DNAJA1, SF1, CHTF18, TXLNG, HNRNPK, HOXB9, FASTKD2, CTNNA1, CAPN7, TIAM1, PRKACA, YWHAB, RFC4, TP53, RPL23A, BAG5, VCP, MYSM1, MON2, PHGDH, PI4KA, ARIH1, SPTLC2, CS, HELLS, METTL16, PRORP, RCCD1, PGLS, PLS3, TIMELESS, ADD1, CEP78, ASF1A, DDX49, RECQL5, RPN1, ROCK1, ATP5F1C, AAMP, CNBP, CPSF7, UTP14A, AGO1, DNAJA2, PPA1, CANX, ADNP, ALDOA, ACOT8, KIF11, YWHAQ, HEXIM1, AFF4, AIP, ESYT1, TMEM33, RUVBL1, SEC24D, MRPL10, PRP4K, PSMD12, HSP90AB1, TOP3B, TRMT1, CHERP, EED, RPS25, UBA2, SDAD1, AAR2, PDHB, ANKHD1, TPP1, NOL11, CPNE3, IMP4, HSPA2, HUWE1, DUS1L, RBM26, LAS1L, AP3B1, KAT6A, RAN, RPN2, HDGFL2, BPTF, NMNAT1, USP5, CEP170, RRBP1, CRNKL1, CSTF3, DDX17, RTCB, BRCC3, RNF20, FXR2, EPRS1, PPFIA1, IFIT5, MCM4, DNAJA3, MRPL38, AGL, HAGH, EXOSC8, CBFB, GAPDH, AKAP8L, DARS2, EXOC2, UTP3, OXA1L, NCBP3, WBP11, DHX38, PELO, ACTR10, YBX1, RBM27, SNX17, MYH10, VPS45, NOP9, HNRNPUL1, CPOX, TARS1, POGZ, MED24, GIPC1, UBTF, CAMSAP2, EIF3F, POLR2B, SRSF1, TKT, PFKP, DDX3X, WDR18, MRPS27, PPME1, KHSRP, SSRP1, STRN4, PCBP1, PFDN2, RPL29, TARS3, AKAP8, RCC1L, SMCHD1, ERI3, DNPEP, MRPS25, FAU, GAPVD1, HPF1, CCDC47, EFTUD2, ACTR1A, AK2, PIP4K2A, PFKM, PHKB, UBA6, EIF4G1, SRBD1, SLC25A3, PPP5C, RIOK1, ANXA7, ADRM1, DDX21, CEP44, SF3B3, CTU2, FECH, C1orf35, RPL13, YWHAG, DHX34, TFAM, RPL24, GRPEL1, SF3B2, CSNK1D, MAGI3, LRRC47, RPL10, PRC1, KIF22, COA7, SMAD2, ABCF1, RBM42, RPS14, PCBP2, ECT2, CCDC124, PSMC6, FEN1, FARP2, FBL, GRAMD1A, DNAJC21, HNRNPH2, IFT74, IRS4, UTP25, EIF2S2, AHCTF1, PSMA5, CDC42BPA, PABPC1, TOPBP1, POLDIP3, NDUFA9, BTF3, HNRNPAB, SND1, MRPL37, POLR1B, NELFB, EIF4B, HMCES, TUBGCP2, MAP1B, NSMCE3, TRIP4, EXOSC6, TSLIG3B, HSPA5, RPL35, SEC13, SNRNP70, LARS1, KRI1, PDIA3, MMACHC, RFC3, AKAP1, FBXO10, PYCR1, FTSJ3, IDH3A, EIF2B3, SEH1L, RTRAF, AHCY, RLIG1, DHX37, PKN2, ECPAS, FASN, NXN, GMDS, SP2, NCAPH, ATG4B, MRPL9, PATJ, PTRH1, EIF5, TAF6L, TSR1, RPL5, MAPK1, WDR77, HOMER3, HMGB2, POLR3F, MICU1, DNAJC7, NDUFS1, EIF3I, DDX27, CHTOP, YME1L1, POP1, NSUN4, FKBP8, RNF169, PICK1, VRK1, GTF3C3, PCNA, GSTK1, NUP160, GLUD1, VPS26A, FARP1, MRPS15, IPO5, SESTD1, WDFY1, DICER1, UBE3C, PATL1, MAP7, SF3B4, NCAPH2, XRN1, CAD, PRPSAP2, ATAD3B, CHLSN, BCKDK, HADHB, FLNB, SECISBP2, WAPL, IKBIP, HNRNPM, ZNHIT6, SEC31A, U2AF2, PPAN, VPS29, G3BP1, NTHL1, CSTF1, RCN1, PPP4R3A, RPL26L1, COPB2, TFRC, MRPL15, CHAMP1, PQBP1, EXD2, HSPA9, TBL2, PSMA7, SLC25A1, NSFL1C, TRUB1, CCT2, EP300, FOXRED1, KARS1, NUP37, SAAL1, DNAJB14, NMD3, WDR45, GNL1, SF3A2, TAOK2, LRRC59, UPF3B, ZNF24, PUF60, ENAH, YWHAZ, ARMCX3, PRPF38A, PDIA4, TOP3A, RBM15, CPVL, DBR1, CDK5, MMS19, FLNC, PRPF40A, NET1, RAD50, RB1, SLC25A11, WTAP, NONO, POLG2, ME2, PCID2, CHAF1A, SRPK2, MPP1, GEMIN2, AP2A2, MYBBP1A, AP1M1, CIAPIN1, NMT1, STRN, DIS3L2, NCAPD2, ZCCHC8, PDCD4, YBX3, DST, RPS6, TERF2, UTP4, PUM1, QPCTL, DDX54, FMR1, OLA1, GRB10, SDE2, DMAP1, DHX36, CLASP1, VAC14, EXOSC1, PRPF3, L3MBTL2, H1-10, DCAF7, FLNA, OSGEP, TUBE1, ESPL1, SAP130, POLRMT, AGPS, PYGL, CTPS1, EIF2A, CMAS, SRP68, ZW10, SNRPD1, PCMT1, CSDE1, ZNF687, TFB2M, WDR24, PSMA3, COG1, CMSS1, EXOSC4, HSPD1, PPIL1, GPD1L, CTU1, PHF6, RPL38, SMG6, SDHA, SCAF11, EIF5B, SH3GL1, SGF29, IMPDH2, ERP44, PSMD2, HSP90B1, EDC4, HNRNPA1, RAD51C, LUC7L2, TJP1, RPUSD3, YWHAE, SART3, AURKA, ATG7, SCAF4, RSBN1, XPOT, ZRANB2, WDHD1, SLC25A6, SF3B1, RADX, ANKRD17, OBSL1, HMGN1, NAT10, C11orf98, PPP6R3, EPS15L1, ELOA, SLC3A2, ADSL, ELAC2, SUPT16H, PRMT3, BRSK2, RPL27A, MACF1, NKAP, PTK2, FAF2, STAG2, NAMPT, SQOR, GPI, TFB1M, LARP1, TRAF2, GTF2F1, ARK2N, PEAK1, PRKAG1, FHL1, SFPQ, ANAPC1, MDC1, TCP1, FAM76B, GTF2B, TRNT1, WRAP73, CHEK1, NRF1, CCT4, ALDH1L2, LRRFIP1, TRIP13, ASCC1, SYNE2, PLEKHA5, MPP2, TERF2IP, PPIA, PRRC2C, CSE1L, RFC1, FYCO1, MID1, AP2B1, RIOX2, KEAP1, THOC2, PRDX1, CDK9, PWP2, TRIM65, MOCS1, ERCC3, RNF2, PYCR2, TUFM, DAXX, GPX4, RPLP2, BOD1L1, NOM1, COPG2, ZNF598, TSNAX, TUBB4A, DHX33, CTBP1, CLASP2, DSTN, RCN2, DHCR24, ATF7IP, RNGTT, MCM3AP, FN3KRP, LIG3, HNRNPLL, CUL4B, ERLIN2, JAK1, HSD17B10, RUVBL2, ALDH3A2, SMC3, TTC21B, PIH1D1, OPA1, HNRNPD, EIF3G, SUPT6H, ZBTB10, RPS11, CCDC88A, ERO1B, UGGT1, HSP90AA1, RPS18, MRPL19, USO1, CLCC1, AARS2, FYN, MAGED1, SFSWAP, MSH3, IDE, CHORDC1, SEC23B, PA2G4, PSMC4, ATRX, KAT7, CDK4, ELP3, GEMIN5, G3BP2, POLR3C, RPL35A, COIL, EIF2AK1, BRIX1, DNMT1, SMARCA1, CSNK1G2, DDX51, HS2ST1, CSNK2A2, XRCC5, ACAD11, BZW1, TK1, EEF1G, MAT2A, RBPJ, MARK3, SPOUT1, SRSF9, NTPCR, PSMA1, EARS2, NIPBL, GCAT, PICALM, MOCS3, PDCD2L, DPY30, GYS1, SRP54, DCD, NUP210, MOCOS, CDC27, PDCD2, MOV10, ATAD3A, BCAS2, RPS24, UBA1, RSBN1L, RNF25, TEX10, CYFIP1, TRAM1, HMGA2, ACTR6, DNAJC13, TIMM44, RBM28, ZNF703, TNPO1, EIF3A, IGF2BP1, MGME1, PSMD6, STRAP, TOE1, SRPK1, RPSA, THUMPD3, LMNB2, DDX42, SLC25A5, CDC23, UBR5, AP1B1, PTBP1, VPS26B, CCDC8, DUS3L, CBS, BMS1, YTHDF2, AIMP1, GPRASP2, LIN28B, TSEN34, TRRAP, RBM19, FUS, FANCD2, OGFR, MDH2, ARPC3, RASSF7, SMC1A, LLGL1, CEBPZ, MTA2, ACAT1, SRCAP, YRDC, EXOSC9, DLD, REPIN1, CKAP5, PSMD8, NOPCHAP1, RPRD1B, RANBP9, ELAVL1, TBC1D24, UBE2L3, NCOA1, HP1BP3, PRDX5, MCM2, HNRNPUL2, PRMT5, SEC23A, RB1CC1, CPD, TRMT1L, GSTM3, MCCC2, SCAF8, METTL15, MAP7D2, HTRA2, SLC16A1, DDX10, SRP9, RPL36, MTERF1, CDK2, MRPS35, DNAJB12, GTPBP2, PTCD2, HGH1, EXOC3, LRRC1, MYCBP2, CNDP2, CREB1, IPO7, QTRT2, APTX, TFIP11, POLD3, MAPK14, UIMC1, SNRPD3, DMXL1, WDR6, ACTR1B, PTPMT1, EXOC1, BRMS1L, LONP2, MPG, RBM17, NPEPPS, ARL13B, EXOSC3, PREB, QSOX2, CDC73, PSMD13, GRWD1, ASNS, EEF1A2, MCM6, SCYL1, TSEN2, DYNC1H1, LRBA, MTFMT, SMARCD2, KPNA1, DARS1, RABL6, NELFCD, LRCH2, MRPL16, RBM34, CUL3, PDHA1, CDC16, CAP1, FAM91A1, KCTD12, TRMT10A, PRPF8, RCL1, PARD3, MSH2, AGK, NUP153, AMOT, PABPC4, SURF6, SETD1A, THOP1, HNRNPA3, TIPRL, PRDX4, POLR2H, RNF138, PSMD11, PLOD2, PBRM1, DKC1, KIN, PTPN11, MYO1C, AKR7A2, SLBP, WASHC5, TP53BP2, TBC1D9B, HYOU1, CDC45, HECTD1, MARCKS, WDR3, PBDC1, CCNB2, UFL1, MAD1L1, MORC2, FBXO22, DNAJB1, ORC3, PLEKHA1, ANP32E, AKAP17A, PSMA6, NCAPG, CCNA2, RPL30, DCAF12, DHX16, URB2, CRIP2, RO60, COPS4, IPO4, OSBPL3, PAICS, NUP98, RAD51, HEATR1, TPM3, EPB41L3, RCOR1, FOXK1, TBC1D15, PHC2, RSAD1, TP53BP1, CDC123, ARF4, YTHDC2, SLC25A22, SLTM, SNRPA, RPL9, PHAX, DHCR7, DHX9, GTPBP1, GATAD2A, SEC23IP, ZC3H4, AQR, CUL1, TPP2, JPH1, TAF2, PHKG2, SF3A1, SCRIB, EHMT1, REXO4, TP53RK, HSDL2, NUP107, IWS1, PRKCSH, ARID1A, PAXBP1, CIAO1, THYN1, PURA, SRP14, CPSF2, CGGBP1, CAAP1, FKBP15, NUMA1, HNRNPH1, CC2D1A, MAP4, PTGES3, SEPSECS, AS3MT, TRIP12, GBF1, LASP1, SRSF11, NUFIP2, BAZ1B, DPM1, NOC4L, C2CD2L, DHX29, CDKAL1, EIF3M, APMAP, RTF1, ANAPC5, RIOK3, TPRKB, UMPS, BKGD, ERCC5, KPNA4, PAXIP1, SECISBP2L, TAF8, MRPS9, STEEP1, PXDN, C1QBP, DOCK7, B3GALT6, COPB1, ERC1, RPL11, PAF1, ZC3HAV1L, PPP3CA, BSG, BABAM2, ZNF830, TLN1, NOLC1, GMPS, PDCD11, RPS7, TFG, TRMT10C, ARL15, GTF3C2, APLF, THOC6, RBM25, POLR1F, POLA1, RPL7A, ENO1, MAGED2, EXO1, IQGAP1, CDC20, XRCC1, NUP43, PLRG1, ASCC3, FAR1, PSMD7, LEO1, SLC7A5, PRKDC, GTPBP4, HSPA12A, TOP2A, CDC7, LPCAT1, TXNDC5, SLC1A5, KPNA3, SREK1, USP7, TRIM3, GTPBP10, SAE1, ARL6IP4, GSTCD, IBA57, EIF4A1, USP19, XRCC4, HSPB1, ERO1A, DGKZ, ELOB, NME4, CARNMT1, MDN1, P4HB, MICU2, SNX2, IPO8, TYK2, PPP1CB, PSME3, DIP2B, SEC24A, DUS2, PHB1, NOP14, NME7, ACTB, SERPINB6, AFG3L2, MRPL47, MAP4K4, SEC62, TUBB4B, DIPK2A, SNX5, IFT172, NDUFAF7, SHPRH, TSEN54, NEDD1, CDC42BPB, GNL2, ATXN2L, STOML2, NOC3L, NCAPG2, DBT, RPA2, THRAP3, NARS1, FUBP1, NT5DC1, DIMT1, POLR2A, CACYBP, HSPA8, SRRM2, EXOSC2, VPS39, TUT4, POLR3E, VAPB, ERCC4, TMLHE, ZMYM2, GATB, DCAF11, RBBP4, DHX15, RBFA, CFL1, FSCN1, TFAP4, BAG3, CHD1L, RACGAP1, MRPL44, PRKAR1A, RNH1, RPP40, DHX30, COPS6, DACH1, SNRPD2, ATP5F1A, WDR75, CPSF6, MACROH2A1, UHRF1, NDUFS2, CIZ1, ZC3H14, C2CD5, MRM3, MTHFSD, CUL5, HNRNPF, SCARF2, PRPF38B, RPS4X, SALL2, NOC2L, ANP32A, NEK7, KIF23, SCO1, ARRB2, AGAP3, AKAP12, CENPU, NUSAP1, FLII, EMD, SRSF10, WDR25, EDC3, ABCF2, RIF1, AAAS, VARS1, HSD17B4, MRPS2, PRIM2, FUCA1, NHEJ1, NUCLEOLIN, CHD8, FBXO5, RPP38, GTF3C5, HNRNPH3, CHAF1B, TYSND1, VDAC1, RPL15, DDX56, IGF2BP2, CCDC86, KBTBD7, COPS3, KYAT3, SIRT1, ILF3, PPP2R2A, SCO2, RPL23, CDC5L, GTF3C4, HK2, TSN, RAE1, RACK1, CBR4, DPCD, ACTL6A, EPB41L2, RBM4, TOP1, SNX6, SKP1, GPS1, MRPL17, ZNF609, PCF11, GART, SDF2L1, ATP5PD, KIF4A, PRMT1, VPS4A, GPALPP1, MAPK3, EPB41, DAP3, MRPS34, RPL36AL, NXF1, CTPS2, PTCD1, SERPINH1, ZC3H15, CFAP20, HADHA, LDHA, DCTN2, AURKB, PSMA4, SLIT2, PGAM5, SRR, MARK2, RBMS1, C12orf43, PARG, RPS3A, BCKDHA, ALDH18A1, CAPZB, TTF2, IPO9, MALSU1, PNKP, CNP, BUD23, GTF2F2, FHL3, ACACA, PRPF31, NSF, UBE2O, DIS3, ORC2, ZC3H13, CLPB, ZBTB40, NCAPD3, RCC1, GNL3, TXLNA, TJP2, PPIH, SRRM1, SNRNP200, CD2BP2, ACSF3, MRM1, NUP188, RPS19, FIBP, HEATR3, HTATSF1, ANKFY1, TOX4, ECI2, RNMT, FAM120A, RRP7A, ERCC6, ZNF207, SP1, SPRYD7, RCC2, HERC5, VDAC2, CDKN2AIP, MRPL4, P3H1, METTL17, GCLM, STUB1, YTHDF3, TMPO, SFXN4, SGPL1, GMPPA, PPP1R12A, BIRC2, NSUN3, DDB1, INPP5K, METAP1, RPIA, PPP6R1, SNX27, RAD18, BCLAF1, FRG1, CDC42, UBXN1, TRMT61B, SMARCA4, EXOSC7, ATP5PO, PUS1, XPO1, STIP1, DAZAP1, FBN2, NUMB, WDR48, CRKL, SNRPB2, TSR3, LYAR, FXR1, POLR3D, CRIPT, TDP2, DCTN3, RBM10, ABHD12, CAPRIN1, RSL1D1, MACROH2A2, ZC3HAV1, SIN3A, RTF2, PKM, TTC9C, MTHFD1, ARHGEF2, EIF2AK2, CDK7, PHF1, PSMC1, TARDBP, STAU1, WDR4, SMARCAL1, GCFC2, NCKAP1, RPL3, SART1, NELFE, POLD2, DYNC1LI2, WDR36, NAA15, RPL22, UNC45A, RBM6, SMC6, DEK, PRKAA2, SYNE1, DNAJC10, DUSP3, DCTN1, POLR3B, APIP, SF3B6, PSMB4, AGO2, NADK, SMNDC1, DCTN4, GSR, RPL22L1, H1-0, TCERG1, PIR, DYNC2H1, MTREX, CKAP4, AGTPBP1, KPNB1, KHDRBS1, MRPL58, PYCR3, PDHX, COPA, THUMPD1, DCXR, PPIF, RPL10A, THOC5, ASCC2, ARHGEF40, LONP1, NUBP2, CAMK1, JUN, ATP2A2, USP10, NASP, MED23, ZFC3H1, EZR, TRIM26, NCBP1, HOMER1, CDKN2A, P4HA1, TES, PSIP1, WDR59, CCDC59, GGH, RABGAP1L, SUDS3, NAE1, CCNB1, GPHN, ATP1A1, MARCKSL1, YWHAH, C7orf25, GSK3B, NCDN, ANAPC7, HMMR, BAZ1A, NEMF, PRRC2B, MAU2, CAMKMT, MFAP1, DRG1, AFDN, BPNT1, GNL3L, ACADM, EIF3J, PDS5A, SMARCC1, NACA, UBAP2L, RPLP1, POLR1G, LSG1, OGDH, LRP1, GCN1, MSI2, NUP155, NIFK, DDX1, SRSF6, DDRGK1, STAT3, LIN7C, NSUN2, PHF8, RPS9, HPRT1, CSK, PIK3R4, KIF20A, POLR2C, BAG6, NUDC, AIFM1, SRSF7, NAA10, SSB, CRTAP, FHL2, LARP4, TMEM214, PSPC1, HSPA4L, USP9X, FHOD1, ROCK2, ILF2, EIF3E, RPUSD4, RRP9, EEF1D, WDR33, MIOS, MICALL1, CHD9, CPSF1, BLVRB, WDR45B, ZC3H7B, MAP1S, RRP12, GALK1, MAEA, POLD1, TADA1, STRBP, MYO1B, DDX50, LCMT1, ZNF638, WDR74, UACA, SUPT5H, HIC2, EIF3H, XAB2, ZCCHC17, MYH14, FARSB, MRE11, SMARCC2, DDOST, PRDX2, ACLY, PES1, PMPCB, RRP1, HSPH1, PRKCI, HCFC1, PPP2R1A, DDX47, ANAPC4, CDK13, MCM3, NOA1, RAD54B, RPS17, SFMBT1, MSH6, COPS2, MRPS31, SNW1, ACO2, ZNF629, MTHFD1L, RPS15A, PNO1, KDM4B, ARRDC1, POLR2E, NLE1, RDX, MCAT, PDLIM7, PRPS1, POLB, SPAG9, LBR, NOL6, DNAJB4, MSI1, IGHMBP2, EEA1, GTF2E2, WDR26, HSPA14, ERAL1, PPAT, GOPC, CSNK1G3, SEC63, POLR1C, LETMD1, PTDSS1, TUBB, TPR, DNAJB11, PRIM1, TUBB6, PDF, GNB1L, ALDOC, MRPL48, DYNC1LI1, CCT8, CHD3, NUDCD1, PSMB6, RAD54L2, SMARCB1, RBM3, HMGA1, CKAP2, FLYWCH2, RPS16, KPNA6, CTNND1, DHX8, INPP1, PSMC3, SF3A3, ARCN1, L3MBTL3, SMU1, KPNA2, C8orf82, NSUN5, WDR82, ZGPAT, MORF4L2, CCAR2, PPIB, LUC7L, SRSF3, CHD4, FMNL3, ANAPC2, WDR12, G6PD, PRPF19, XRCC6, POLR3A, MTA1, SMC5, FIP1L1, PSMB7, DDX20, RFC2, DIAPH1, ZNF768, UTP18, ARMC8, SNU13, HNRNPA0, MED4, CAPZA2, SYNCRIP, VWA8, NOB1, SNRPC, TCAF1, PSMD3, TCOF1, HAT1, POLE, TUBB2B, MAPKAPK2, TBCD, FBXO21, LIG4, UQCRC1, UBLCP1, PTPRU, NSRP1, INTS11, PNPLA6, KIF2A, GCC2, WRN, EBNA1BP2, RPL28
